Paper: PMC10948934
Gene lists read by software from the paper's tables and supplementary files (Rummagene). Names were converted to human gene symbols, whatever the organism studied; row order is not kept.

Column: LSA-2023-02525.nxml-Table_1-Human_ortholog
Genes (39): WWC1 STK3 COPS3 CFDP1 GPS1 DNAJC21 AHCYL1 EIF4A3 GTF2E1 PHAX PTPN12 DDX21 MICAL3 ATRX PPP1R15B CEBPZ GET3 ARHGEF5 KPNA6 RPL10A SLC17A7 CCDC47 UTP15 CERT1 EBNA1BP2 NOP56 TRIM26 CMTR1 CSPG4 CSNK2B ELAVL1 COPS2 OSBPL11 GTF2F2 SRRM2 SET SF3B1 UTP3 TUT1
